Paper: PMC8138982
Source: Rummagene, which extracts columns of genes from supplementary tables. Genes are given as human symbols even where the study used another organism, and not in the table's order.

Column: 40364_2021_290_MOESM2_ESM.docx-1-Gene1
Caption: the 95% confidence interval (CI) were computed using the R package Palimpsest [26]. See **Supplementary Methods**  Additional file 2: Supplementary Table S1. Monoclonal antibodies (mAbs). Supplementary Table S7. Highlighted dysregulated genes in T CLL cells at progression. Supplementary Figure S1. Longitudinal analysis of the CCF of CNVs from paired B-CLL cells at diagnosis and progression before treatment. Comparison of the CCF with 95% CI for each CNV detected per patient (n = 10) between diagnosis and progression. Significantly increased (red lines) and stable CCF (grey lines) are shown. Recurrent CNVs in CLL (del(13q), del(11q), del(17p) and +[12]) are plotted with bold lines and labeled with CNV name: stable CCF (bold black) is shown. Supplementary Figure S2. CD8+ T cell differentiation subsets and PD1 expression in CD8+ T cells from progressing and non-progressing CLL patients. a CD4/CD8 ratio in progressing (n = 19) and non-progressing patients (n = 10) at diagnosis and progression or non-progression. b Absolute numbers of CD8+ T cell differentiation subsets (naive: CCR7+CD45RA+; central memory, CM: CCR7+CD45RA−; effector memory, EM: CCR7−CD45RA− and EM CD45RA+, EMRA: CCR7−CD45RA+) in progressing (n = 19) and non-progressing patients (n = 10) at diagnosis and progression or non-progression. c Absolute numbers of PD1+CD8+ T cells in progressing (left, n = 19) and non-progressing patients (middle, n = 10) at diagnosis and progression or non-progression. Fold change of PD1+CD8+ T cells between time points comparing progressing and non-progressing patients (right). d Percentage of PD1+CD244+ CD8+ T cells in progressing (left, n = 12) and non-progressing patients (middle, n = 9) at diagnosis and progression or non-progression. Fold change of PD1+CD244+CD8+ T cells between time points comparing progressing and non-progressing patients (right). e Percentage of PD1+ 160+ CD8+ T cells in progressing (left, n = 12) and non-progressing patients (middle, n = 9) at diagnosis and progression or non-progression. Fold change of PD1+CD160+CD8+ T cells between time points comparing progressing and non-progressing patients (right). f Density plots of PD1, CD160 and CD244 coexpression in CD8+ T cells in representative patients at diagnosis and progression and at diagnosis and non-progression. Graphs show mean ± SEM or paired values (*P < 0.05; **P < 0.01; ***P < 0.001; Wilcoxon matched paired test or Mann-Whitney test). Supplementary Figure S3. Flow cytometric analysis of progenitor and terminal CD8+ subsets. Gating strategy followed for the identification of T-bethiEomesdim/−PD1mid and T-betdim/−EomeshiPD1hi CD8+ populations. Supplementary Figure S4. Co-expression of PD1 and CD244 in CD8+ T cells after co-culture with B-CLL cells. MDSCs in progressing and non-progressing CLL patients. a Percentages of PD1+CD244+ cells out of CD8+ T cells from progressing (left) and non-progressing (right) CLL patients after stimulation with anti-CD3 and anti-CD28 for 7 days  [...]
Genes (20): CDC14A, DDX23, ERMP1, FARP2, FOSB, FUT8, HOOK2, JUN, MGAT4B, NAPSA, NOA1, PRSS12, PTCD1, SGPP2, SLC35A3, SPG7, TENT5C, TNS2, TTI2, UBXN11
